Paper: PMC11832630
Gene lists read by software from the paper's tables and supplementary files (Rummagene). Names were converted to human gene symbols, whatever the organism studied; row order is not kept.

Column: 11060_2024_4908_MOESM1_ESM.docx-0-gene
Genes (16): NF1, PTEN, CCNE1, TLR8, PRKDC, FANCD2, TERT, PIK3CA, RANBP2, NKX3-1, FLT4, H3-3A, MED12, TLR7, NOTCH4, CDKN2C
